Paper: PMC9027895
Source: Rummagene, which extracts columns of genes from supplementary tables. Genes are given as human symbols even where the study used another organism, and not in the table's order.

Column: genes-13-00594.nxml--Targets
Genes (11): CISH, DDR1, DNMT3B, FANCG, OSM, SLC16A1, SLC2A14, SMAD7, TMPRSS2, TP53, YAP1
